Paper: PMC5157084
Source: Rummagene, which extracts columns of genes from supplementary tables. Genes are given as human symbols even where the study used another organism, and not in the table's order.

Column: 12967_2016_Article_1075.nxml--Gene
Caption: identified 7 genes significantly more mutated in WT patients (P < 0.05): LTK, SUFU, ZNF**2**  Genes significantly more affected in wild-type GISTLTKSUFUZNF217ARID1BPARK2ATRFGFR1
Genes (7): SUFU ATR LTK ZNF217 PRKN ARID1B FGFR1

Column: 12967_2016_1075_MOESM1_ESM.docx-2-Gene
Genes (5): MSH3 NOTCH2 ZNF217 FANCD2 MAP3K1

Column: 12967_2016_1075_MOESM1_ESM.docx-3-Target_Kinase
Genes (19): ROS1 MET FGFR3 FGFR1 NTRK2 PDGFRA EGFR AKT3 NTRK1 BRAF FGFR2 ERBB4 RAF1 NTRK3 ERG NRG1 RET PDGFRB ALK

Column: 12967_2016_1075_MOESM2_ESM.xlsx-Table_S6-Unnamed_1
Genes (10): SDHD KRAS KIT HRAS SDHB SDHC NF1 SDHA BRAF PDGFRA

Column: 12967_2016_1075_MOESM3_ESM.xlsx-Table_S7-Table_S7_List_of_mutations_identified_in_WT_patients_Missense_VUS_are_predicted_to_be_deleterious_by_2_4_tools_see_Tables_S1_and_S2
Genes (119): CDKN2A ARID2 LTK PRKN ARAF BCORL1 WT1 ARID1A IGF1 NFKBIA JAK1 AURKB MUTYH DAXX RANBP2 FANCF NTRK1 PAK3 MAP3K1 TP53 SPTA1 IRF4 FLT3 BRD4 CDK4 SUFU IDH1 BRCA2 TRAF3 NOTCH4 ZNF217 ATM PIK3C2B PIK3C2G MDM4 NTRK3 GNAS HGF CREBBP FLT4 NCOR1 APC CDH2 PAX5 BTK ATR ABRAXAS1 NKX2-1 PRSS8 CUX1 GLI1 TSC2 AR RELN ETV6 BRIP1 FANCM CDH5 TSC1 FAT3 IGF2R JUN SOX10 TP53BP1 CASP8 EPHA5 CTCF ADGRA2 MED12 CCND2 BARD1 RAF1 FLT1 FANCC MST1R FGFR3 ZNRF3 CDKN2B MDM2 FRS2 FGF6 SETD2 NOTCH1 PIK3CG WDR90 RNF43 IGF1R KDR TYRO3 RUNX1 PREX2 CIC FGFR1 BCOR MAGI2 EPHA7 SMAD4 CCN6 PARP4 FOXL2 IRS2 AXL CHD2 EP300 KAT6A MYO18A CSF1R RB1 DTX1 CHEK1 MSH2 HNF1A PRKDC ARID1B KMT2A LRP1B KEAP1 ABL1 CEBPA
